Source: Rummagene, which extracts columns of genes from supplementary tables. Genes are given as human symbols even where the study used another organism, and not in the table's order.

Genes (5): KLRC1, NCR3, NCAM1, KLRK1, TNFSF10
Column: Table_1.docx-1-Specificity
Caption: Click here for additional data file

Genes (5): CXCR6, CD8A, TIGIT, NCAM1, CD69
Column: Table_1.docx-3-Specificity
Caption: Click here for additional data file

Paper: PMC9630640
